Paper: PMC10987483 (part 1 of 2)
Gene lists read by software from the paper's tables and supplementary files (Rummagene). Names were converted to human gene symbols, whatever the organism studied; row order is not kept.

Column: 41420_2024_1934_MOESM4_ESM.xlsx-Supplementary_Table_3-91_TME_related_signatures
Genes (5): CCL1 EBI3 IDO1 LAMP3 OAS3

Column: 41420_2024_1934_MOESM4_ESM.xlsx-Supplementary_Table_3-Unnamed_1
Genes (41): A2M ACVRL1 ADCY4 ADGRA2 ADGRF5 ADGRL4 APLNR CALCRL CDH5 CLEC14A CLEC3B CNRIP1 COL15A1 EBF1 ECSCR EDNRB EMCN ENG ESAM GIMAP8 GNG11 ITGA9 JAM2 KDR LDB2 LRRC32 MYCT1 PDGFD PECAM1 PLVAP PTPRB RGS5 RHOJ ROBO4 S1PR1 SPARCL1 TEK TIE1 TM4SF18 VWF ZNF423

Column: 41420_2024_1934_MOESM4_ESM.xlsx-Supplementary_Table_3-Unnamed_2
Genes (7): B2M HLA-A HLA-B HLA-C TAP1 TAP2 TAPBP

Column: 41420_2024_1934_MOESM4_ESM.xlsx-Supplementary_Table_3-Unnamed_3
Genes (14): ADIRF HLA-DMA HLA-DMB HLA-DOA HLA-DOB HLA-DPA1 HLA-DPB1 HLA-DQA1 HLA-DQA2 HLA-DQB1 HLA-DQB2 HLA-DRA HLA-DRB1 HLA-DRB5

Column: 41420_2024_1934_MOESM4_ESM.xlsx-Supplementary_Table_3-Unnamed_4
Genes (28): ABCB4 BACH2 BCL11A BLK BLNK CCR9 CD19 CD72 COCH CR2 DTNB FCRL2 GLDC GNG7 HLA-DOB HLA-DQA1 IGL MEF2C MICAL3 MS4A1 OSBPL10 PNOC QRSL1 SCN3A SLC15A2 SPIB TCL1A TNFRSF17

Column: 41420_2024_1934_MOESM4_ESM.xlsx-Supplementary_Table_3-Unnamed_5
Genes (273): ABCA1 ACTA2 ADAM28 ADK AFF3 AIM2 AMFR ANKH ANXA4 APOBEC3B ARHGAP24 ARHGEF3 ATG4A ATP6V0A1 BACE2 BANK1 BCL11A BCL7A BEND4 BIRC3 BLK BLNK BMF BRD4 BSG BTK BTLA BTNL9 C11orf24 CACNA2D2 CCDC25 CCDC50 CCNG2 CD180 CD19 CD1D CD200 CD22 CD38 CD72 CD74 CD79A CD79B CD83 CD86 CDKN2A CEBPB CHD7 CHERP CIITA CLIC4 CNR2 COL14A1 COPS3 CORO1A CORO1C CORO2B CPSF2 CR1 CR2 CTSZ CXCR5 CYB561A3 CYBB CYTH1 DAPP1 DDR1 DENND5B DMXL1 DNAH11 DNAJC10 DRAM2 DTX1 DYNC2I2 E2F5 EGR1 EML6 EPHX1 EVI5L F5 FBXO41 FCGR2B FCRL1 FCRL2 FCRL5 FCRLA FGD2 FIG4 FNBP4 FOXP1 FUBP1 GCNT1 GLDC GM2A GNA12 GRAMD1C GRK3 GSAP GSTZ1 GUCD1 H2BC12 HECW2 HERPUD1 HHEX HLA-DMB HLA-DOA HLA-DPA1 HLA-DPB1 HLA-DQA1 HLA-DQB1 HLA-DQB2 HLA-DRA HLA-DRB1 HRK HSPA5 HUWE1 HVCN1 IFI27 IFIT3 IFNGR2 IGL IGLL1 IL4R INPPL1 IRAG2 IRF4 IRF8 ITPR1 JADE3 JCHAIN JUP KAZN KDM4B KLF1 KLHL14 KYNU L3MBTL4 LARGE2 LETMD1 LGALS9 LHFPL2 LY86 LYN MAP3K8 MARCKS MEF2C MGME1 MMP11 MOB3B MS4A1 MTPN MTSS1 MYBL2 MYO1E MZB1 NAA50 NCF4 NFKBIE NIBAN3 NIPAL4 NKG7 NR1H2 NUP88 ODC1 OSBPL10 PALM2AKAP2 PARP14 PCCA PEA15 PIK3AP1 PIK3C2B PLCG2 PLEKHF2 PLEKHO1 PLPP5 PMAIP1 PMEPA1 POLD4 POU2AF1 POU2F2 PRCP PRICKLE1 PRKCE PSEN2 PUS10 RAB30 RALGAPB RALGPS2 RAP1GAP2 RBMS3 RCSD1 RFX3 RFX5 RGS13 RHOBTB2 RHOH RNASE6 RNF141 RRAS2 RUBCNL SAMD9 SAV1 SCRN1 SEL1L3 SEMA4B SERPINA1 SETBP1 SH3BP5 SHMT2 SIDT2 SKAP2 SLC15A2 SLC22A3 SLC2A1 SLC2A5 SMAD3 SMAGP SMC6 SNX10 SNX2 SP140 SPIB SRGAP2 SSPN SSU72 STAG3 STAP1 STAT6 STX7 SUN2 SWAP70 SYK SYNGR2 SYPL1 SYT17 SYVN1 TAP2 TBC1D1 TCL1A TCTN1 TEAD2 TFEB TLR1 TLR10 TLR7 TNFRSF17 TNFRSF18 TNS3 TOP2A TPD52 TRIM56 TRIO TSPAN3 TSPAN31 TSPAN33 TTC7A TUBB6 UBE2J1 UBR5 UROS USP6NL UVRAG VPREB3 VPS53 WDR11 WDR83OS WEE1 WIPF1 ZCCHC7 ZNF154 ZNF207 ZNF532 ZYG11B

Column: 41420_2024_1934_MOESM4_ESM.xlsx-Supplementary_Table_3-Unnamed_6
Genes (14): CD19 CD1C CD1D CD200 CD22 CD24 CD38 CD72 CD74 CD79A CD79B CD83 CD86 FCGR2B

Column: 41420_2024_1934_MOESM4_ESM.xlsx-Supplementary_Table_3-Unnamed_7
Genes (14): ABO AGFG2 CLIC5 CXCL13 EXOC7 HAPLN1 MATN1 PRRG3 PRTN3 RFX7 RGS4 RPS28 SSX3 ZNF3

Column: 41420_2024_1934_MOESM4_ESM.xlsx-Supplementary_Table_3-Unnamed_8
Genes (16): ABCC3 APOE C1QA C1QB C1QC C5AR1 LYVE1 MERTK MRC1 MS4A7 SIGLEC1 STAB1 TLR7 TMEM119 TMEM37 TREM2

Column: 41420_2024_1934_MOESM4_ESM.xlsx-Supplementary_Table_3-Unnamed_9
Genes (10): BATF3 BTLA CCR7 CLEC9A FLT3 IRF8 KIT MYCL XCR1 ZBTB46

Column: 41420_2024_1934_MOESM4_ESM.xlsx-Supplementary_Table_3-Unnamed_10
Genes (26): ABCC3 APOE BATF3 BTLA C1QA C1QB C1QC C5AR1 CCR7 CLEC9A FLT3 IRF8 KIT LYVE1 MERTK MRC1 MS4A7 MYCL SIGLEC1 STAB1 TLR7 TMEM119 TMEM37 TREM2 XCR1 ZBTB46

Column: 41420_2024_1934_MOESM4_ESM.xlsx-Supplementary_Table_3-Unnamed_11
Genes (36): ABT1 APBA2 ARHGAP8 CAMLG CD8A CD8B CDKN2AIP DNAJB1 FLT3LG GADD45A GZMM HAUS3 KAT6A KLF9 LEPROTL1 LIME1 PF4 PPP1R2 PRF1 PRR5 RBM3 SF1 SLC16A7 SRSF7 TBCC THUMPD1 TLE5 TMC6 TMEM259 TSC22D3 VAMP2 ZEB1 ZFP36L2 ZNF22 ZNF609 ZNF91

Column: 41420_2024_1934_MOESM4_ESM.xlsx-Supplementary_Table_3-Unnamed_12
Genes (19): ADGRG1 ADRB2 C1orf21 CCL4L1 CCL5 CD8A CST7 DUSP2 FCGBP GNLY GZMH IL2RB KLRC1 KLRC4 KLRG1 PRF1 S100B TBX21 TSPAN32

Column: 41420_2024_1934_MOESM4_ESM.xlsx-Supplementary_Table_3-Unnamed_13
Genes (12): CCL18 CCL19 CCL2 CCL21 CCL3 CCL4 CCL5 CCL8 CXCL10 CXCL11 CXCL13 CXCL9

Column: 41420_2024_1934_MOESM4_ESM.xlsx-Supplementary_Table_3-Unnamed_14
Genes (111): ADA2 ADCY7 ALOX5AP AMPD3 APOC1 APOE ARHGAP15 ARHGAP45 ARRB2 B2M BTK C1orf54 C3AR1 CASP1 CCL2 CCL5 CCRL2 CD163 CD33 CD48 CD52 CD53 CD84 CD86 CD8A CELF2 CORO1A CPVL CSF1R CTSC CTSL CTSS CXCR4 CYBB CYTIP DAPK1 DOCK2 EVI2A EVI2B FCER1G FCGR1A FCGR2A FCGR2B FCGR3A FGL2 FGR FLI1 FMNL1 FNBP1 FPR3 FYB1 GIMAP4 GNPTAB GPNMB HCK HCLS1 HLA-DMA HLA-DRB1 IFI16 IFI30 IKZF1 IL10RA IL18 IL7R IRAG2 ITGB2 LAIR1 LAPTM5 LCP1 LCP2 LHFPL2 LILRB4 LST1 LY86 LYN LYZ MERTK MNDA MPP1 MSN MYO1F NCF2 NCKAP1L NPC2 NPL OSBPL3 PIK3CG PLCG2 PLEK PTPRC RASSF2 RASSF4 RNASE6 RUBCNL RUNX3 SAMHD1 SAMSN1 SELL SELPLG SH2B3 SLC1A3 SLC7A7 SP140 SYK TBXAS1 TLR2 TNFAIP3 TNFRSF1B TNFSF13B VSIG4 WIPF1

Column: 41420_2024_1934_MOESM4_ESM.xlsx-Supplementary_Table_3-Unnamed_15
Genes (308): ACCS ACIN1 ACSL3 ACSS2 ACTL6A ADAMTS1 ADD3 ADGRA2 AIMP2 APOD APP ARHGAP12 ARHGEF3 ARID5B ARMCX3 ATP6V0A1 AXIN2 BBC3 BCCIP BCL6 BDH2 BHLHE40 BLTP1 BRCA2 BRIP1 C1S CAMLG CBX1 CCNG2 CCNL2 CCPG1 CCT5 CD82 CDC14B CDCA4 CDK2 CDKN1A CDKN1C CENPN CFB CHEK1 CKLF CLCN6 CLIC2 CMC2 CNTNAP1 COPS6 COQ2 CORO1C COTL1 COX17 CPAP CPQ CRTAP CSF1 CST3 CTNS CTSF CYP27A1 DCBLD2 DCK DCLRE1B DEPP1 DHFR DNM1 DPP7 DPYSL2 DUSP22 DUT DYNLT1 EBNA1BP2 EEF1E1 EIF2AK1 EIF4EBP1 EIF4G1 ELOC EMC1 EMP2 ENO1 EPHB1 ERLIN1 ERRFI1 EXOSC8 EZR F10 F3 FABP3 FADS1 FADS2 FAM171B FAM216A FARSA FARSB FCGRT FDPS FLNC FYCO1 FYRD1 GABARAPL1 GABBR1 GATM GGH GLRX3 GLS GNG11 GPLD1 GSN H2AZ1 H2AZ2 HAS2 HDAC5 HECA HMGB1 HMGCS1 HMGN2 HNRNPA2B1 HNRNPR ID2 ID3 IDI1 IFRD2 IGBP1 IL1R1 IL6ST IL7R IMP4 INSIG1 IPO4 ISCU ITGA6 ITPKB JAG1 KDM5B KHNYN KIT KLHL5 KRR1 LDB1 LDLR LIPA LMNB2 LOXL2 LPIN1 LRIG2 LRP1 LSM3 LSM4 LSS LUM LYAR MAF MAN1A1 MAP3K8 MAPRE1 MBP MCM3 MCM7 MCTS1 MEF2D MET MFGE8 MKKS MNAT1 MRPL12 MRPL37 MRPS16 MRPS28 MSMO1 MSN MT1F MT3 MTHFD1 MVD MXI1 MYBL1 MYBL2 MYCBP MYL6 NCOA3 NHP2 NLN NME1 NOP16 NPTN NUDT1 NUDT15 NUP107 NUP58 NUTF2 NYNRIN OSBPL8 PA2G4 PAICS PBXIP1 PCSK7 PDAP1 PDIA4 PDK2 PDZRN3 PFKP PFN1 PHF21A PITPNC1 PKIG PLA2R1 PLAAT4 PLAUR PLD3 PLG PLK4 PLOD2 PLXNB1 PNN PNRC1 POLE2 POLR3K POR PPIH PRUNE2 PSMA7 PSMC3 PSMD12 PSMD14 PSMD2 PTPRU PTS RBM14 RBMX REV3L RFC3 RHOC RNASEH2A RNF138 RNF41 RPN1 RPP40 RRM2B RUVBL1 SATB1 SCD SDC1 SELENBP1 SERPING1 SESN1 SESN2 SFTPB SLC16A1 SLC22A17 SLC25A5 SLC35E2B SLC40A1 SLC5A3 SLPI SMC2 SMS SMURF2 SNRNP70 SNRPA SNRPA1 SNRPB SNRPC SNRPD1 SNRPE SQLE SQOR SRM SRSF2 SSR3 STK17A SVIL TAGLN TFPI2 TIMM50 TIMP2 TNFAIP2 TNFAIP8 TNFRSF12A TNFSF12 TNXB TOMM40 TP53INP1 TPI1 TPM1 TPM2 TPRKB TRA2B TRIM22 TSC22D1 TUBA4A TUBG1 UAP1 UBE2J1 UMPS VAMP4 VASH1 VDAC1 WBP2 WDHD1 WDR77 WSB1 WSB2 WTAP ZBTB17 ZKSCAN1 ZNF106 ZNF219 ZNF83 ZNRD2

Column: 41420_2024_1934_MOESM4_ESM.xlsx-Supplementary_Table_3-Unnamed_16
Genes (16): APBA2 APOL3 CTSW DUSP2 GNLY GZMA GZMH KLRB1 KLRD1 KLRF1 KLRK1 NKG7 RORA RUNX3 SIGIRR ZBTB16

Column: 41420_2024_1934_MOESM4_ESM.xlsx-Supplementary_Table_3-Unnamed_17
Genes (8): CCL13 CCL17 CCL22 CD209 DCX HSD11B1 NPR1 PPFIBP2

Column: 41420_2024_1934_MOESM4_ESM.xlsx-Supplementary_Table_3-Unnamed_18
Genes (30): ABHD2 ACACB ADGRE1 CAT CCR3 CD101 CLC CYSLTR2 EPN2 GALC H1-2 HES1 HRH4 IL5RA KBTBD11 KCNH2 MYO15B PTGDR2 RCOR3 RNASE2 RRP12 SIAH1 SMPD3 SYNJ1 TGIF1 THBS1 THBS4 TIPARP TKTL1 TRMO

Column: 41420_2024_1934_MOESM4_ESM.xlsx-Supplementary_Table_3-Unnamed_19
Genes (5): CD3D CD3E CD3G IL10RA JAML

Column: 41420_2024_1934_MOESM4_ESM.xlsx-Supplementary_Table_3-Unnamed_20
Genes (5): CSF2RB CYTH4 IL2RB NCF4 RAC2

Column: 41420_2024_1934_MOESM4_ESM.xlsx-Supplementary_Table_3-Unnamed_21
Genes (6): GIMAP1 GIMAP4 GIMAP5 GIMAP6 GIMAP7 GIMAP8

Column: 41420_2024_1934_MOESM4_ESM.xlsx-Supplementary_Table_3-Unnamed_22
Genes (10): HLA-DMA HLA-DMB HLA-DOA HLA-DPA1 HLA-DPB1 HLA-DQA1 HLA-DQB1 HLA-DRA HLA-DRB1 HLA-DRB5

Column: 41420_2024_1934_MOESM4_ESM.xlsx-Supplementary_Table_3-Unnamed_23
Genes (7): LAIR1 LILRA6 LILRB1 LILRB2 LILRB3 LILRB4 OSCAR

Column: 41420_2024_1934_MOESM4_ESM.xlsx-Supplementary_Table_3-Unnamed_24
Genes (8): CD33 FPR1 FPR3 SIGLEC10 SIGLEC14 SIGLEC5 SIGLEC7 SIGLEC9

Column: 41420_2024_1934_MOESM4_ESM.xlsx-Supplementary_Table_3-Unnamed_25
Genes (7): ARHGAP30 CD48 LY9 SLAMF1 SLAMF6 SLAMF7 SLAMF8

Column: 41420_2024_1934_MOESM4_ESM.xlsx-Supplementary_Table_3-Unnamed_26
Genes (60): ADAR B2M BATF2 BST2 CCL5 CD274 CXCL10 CXCL9 DDX60 EPSTI1 GBP1 GBP4 GBP6 GBP7 HELZ2 IFI16 IFI27 IFI30 IFI35 IFI44 IFIH1 IFIT1 IFIT2 IFITM1 IFITM3 IFNB1 IFRD1 IL18BP IRF1 IRF3 IRF9 IRGM ISG15 ISG20 LGALS3BP MX1 MX2 NMI OAS1 OAS2 OAS3 OASL PARP12 PARP14 PARP9 PSMB8 PSMB9 RIGI RSAD2 RTP4 SLFN13 SP100 SP110 STAT1 STAT2 UBA7 USP18 XAF1 ZBP1 ZC3HAV1

Column: 41420_2024_1934_MOESM4_ESM.xlsx-Supplementary_Table_3-Unnamed_27
Genes (340): ABHD5 ABTB1 ACOX1 ACSL1 ACVR1B ADGRE2 ADM AGO4 ALAS2 ALDH2 ALOX5AP ALPL ANAPC16 ANK2 ANKIB1 ANXA5 AOC1 AOX1 APOC2 AQP9 ARAP3 ARRB2 ART4 ATOSB ATP6V0B ATP6V0C ATP6V1B2 BACH1 BCL2L1 BCL6 BEST1 BIN2 BNIP3L BST2 C3AR1 C9orf40 C9orf78 CA2 CAMP CAMSAP2 CBX4 CCDC91 CCL4L1 CD1B CD302 CD40 CD46 CD48 CDA CDC34 CDIPT CDK18 CELF2 CETN3 CHI3L1 CHI3L2 CHMP2A CHP1 CHST15 CITED2 CLEC2D CMBL CMTM6 CNGB3 CNPPD1 COL16A1 CPQ CPVL CREB5 CREG1 CSF2RB CSF3R CTSC CTSS CXCR2 CYP4F3 DCAF12 DCLRE1C DEFA1 DHRS7 DHRS9 DIRAS3 DLX4 DNAAF9 DNAJC8 DNASE1 DOCK5 DUSP6 DYSF EIF2AK1 ELF4 EMC3 EPB42 ERRFI1 EVI2B FAXDC2 FCGR3A FCGRT FGL2 FIS1 FKBP8 FMOD FPR1 FTL GABARAP GATA6 GCA GLIPR1 GLUL GMPR GNB2 GPX1 GRINA GRN GSDME GSN GSPT1 GUK1 GYPB H3-3A HAPSTR1 HBG1 HCAR2 HLA-E HLX HPCA HSPA1A ICAM3 IDH2 IFIT2 IFITM2 IKBKG IL13RA1 IL18RAP IL1R2 IL1RN IMPA2 INHBB IQSEC1 ITM2B JAZF1 KCNJ2 KCTD1 KLF1 KLHL12 KRT8 LAMP2 LDHB LECT2 LGALS3 LGALS3BP LILRA2 LIMK2 LINGO2 LMO2 LRRK2 LRRN3 LYN LYZ MAD2L1BP MAP1A MAP2K3 MAPK1 MARVELD2 MB MCTP2 MECOM MEGF9 MET MFSD1 MIIP MKRN1 MME MMP9 MNDA MOB3A MOG MPP1 MRNIP MSRA MX2 MXD1 MYADM MYCN MYD88 NAGA NAMPT NATD1 NBPF12 NCF2 NCOA4 NDE1 NFE2 NFIA NIBAN1 NINJ2 NPL NPRL3 NR1H4 NRBF2 NXPH3 OAZ1 OLIG1 OSBP2 OXCT1 PAK1 PARPBP PCK1 PCSK1 PDK1 PGAM1 PGD PI3 PICALM PIGS PIM1 PIP PLBD1 PLEK2 PLEKHG3 PLXNC1 PPM1A PPM1D PPM1F PPP1R18 PPP1R3D PRC1 PRSS50 PSMB3 PSMB9 PYGL QPCT RAB10 RAB2B RAB9A RAC1 RAD50 RASSF2 RBM7 RER1 RFX1 RFXANK RGS2 RGS20 RIPK2 RNASE2 RNPEP RPS2 RPS6KA5 RTN3 RWDD3 RXRA S100A11 S100P SAP30 SDCBP SEC14L1 SEC24A SELENBP1 SERPINB7 SERPINE1 SERPING1 SGCE SH3BGRL3 SH3GLB1 SIAH2 SIGLEC5 SLA SLC15A4 SLC22A4 SLC25A37 SLC25A39 SLC25A44 SLC31A2 SLC45A4 SLC7A7 SLC9A7 SLPI SMOX SNCA SNX27 SOAT1 SOD2 SPOPL SPRTN SPTBN2 SQOR SRGN ST14 ST6GALNAC2 STX3 STX6 SUMF1 SYNE2 TALDO1 TAS2R38 TBC1D10C TBX19 TECPR2 TFE3 TGFA TIAM2 TIGD3 TIMM21 TLR1 TLR8 TM4SF1 TM9SF2 TMCC1 TMCC2 TMCC3 TMEM121B TMEM140 TMEM259 TNFRSF10A TNFRSF10C TPPP2 TSPAN2 TSPAN5 TSPAN7 TST TSTD2 TTR UBE2B UBE2L6 UBN1 UBXN6 USP47 VCF1 VMP1 VNN2 WT1 XK XPO6 YBX3 ZDHHC18 ZIC2 ZNF185 ZNF598 ZNF599

Column: 41420_2024_1934_MOESM4_ESM.xlsx-Supplementary_Table_3-Unnamed_28
Genes (841): ABCB1 ABCB11 ABCD4 ACAP1 ACBD3 ACSL5 ACTN1 ACVR1 ACVRL1 ADA2 ADAM28 ADAM30 ADAM8 ADAMDEC1 ADGRF5 AGER AIF1 AIM2 AKAP8 AKR1B1 ALDH1A1 ALDOB ALOX5AP AMBRA1 AMPD1 AMPD3 ANG ANGPT2 ANGPTL4 ANK1 ANKRD55 AOAH AOC1 APBA2 APOBEC3A APOBEC3C APOBEC3F APOC4 APOE APOL1 APOL2 APOL3 APOL5 ARHGAP1 ARHGAP15 ARHGAP25 ARHGAP28 ARHGAP45 ARHGEF1 ARHGEF18 ARHGEF6 ARID5A ARL4A ARRB2 ASCL3 ASPN ATF7IP2 ATP13A1 ATP2A1 ATP8A1 B2M BABAM2 BAHCC1 BANK1 BATF BCAS4 BCL11B BCL2A1 BDH1 BET1L BHLHE40 BIN1 BIN2 BIN3 BIRC3 BNIP3 BRSK2 BTK BTN1A1 BTN2A1 BTN2A2 BTN3A1 BTN3A2 BTN3A3 BTNL3 C11orf21 C1QA C1QB C1R C1S C2 C21orf91 C3 C3AR1 C6orf47 CADM3 CAMK1 CAMSAP2 CAPN2 CARD8 CASP1 CASP4 CBR4 CBX7 CCDC88C CCDC9 CCL13 CCL18 CCL19 CCL2 CCL23 CCL5 CCL8 CCND2 CCND3 CCR1 CCR5 CCR6 CCR7 CCZ1B CD14 CD160 CD163 CD180 CD19 CD1D CD1E CD2 CD209 CD22 CD244 CD247 CD27 CD28 CD33 CD37 CD38 CD3D CD3E CD3G CD40 CD47 CD48 CD52 CD53 CD6 CD69 CD7 CD72 CD74 CD79A CD79B CD80 CD83 CD84 CD86 CD8A CD8B CD96 CDIPT CDKN2D CDS1 CELA2A CELF2 CFHR2 CHIT1 CHMP3 CHST2 CIAO3 CLEC10A CLEC2D CLEC4A CLEC7A CLIC2 CMKLR1 CMTR1 CNTNAP1 COA3 COA4 COL10A1 COL11A1 COL4A1 COL4A3 COPS8 CORO1A COTL1 CPSF7 CPVL CRTAM CSF1R CSF2RA CSF2RB CSK CSNK1A1 CSRP1 CST3 CST7 CTDSPL CTLA4 CTNNA3 CTSC CTSG CTSH CTSS CTSW CUZD1 CXCL10 CXCL11 CXCL13 CXCL9 CXCR2 CXCR3 CXCR4 CXCR5 CXCR6 CYBA CYBB CYFIP1 CYFIP2 CYLD CYP11A1 CYRIA CYTH4 CYTIP DBN1 DEF6 DENND1C DESI2 DGKA DGLUCY DHX16 DHX32 DISC1 DKK3 DNAH3 DNASE1L3 DNMT1 DOCK10 DOCK2 DOK1 DOK2 DPEP2 DRP2 DST DTNB DYNLT3 EBI3 EED EFHC1 EFHD2 EFNA1 EFNB1 EGLN3 EHBP1 ELL ELMO1 EMP3 ENPEP ENTPD1 EPB41L4B EPHB2 EPOR ESM1 EVC EVI2B F13B F2RL3 FAM53B FASLG FAU FBXO28 FBXO3 FBXW2 FCER1G FCGR2C FCGRT FCMR FCN1 FCRL2 FERMT2 FGD2 FGL2 FGR FHL2 FLI1 FLT3LG FMNL1 FNBP1 FOLR2 FOXO1 FPR1 FUBP3 FUCA1 FUT4 FYB1 FYN G6PC1 GALNT10 GALNT8 GAS7 GBP1 GBP2 GFI1 GFPT1 GIMAP4 GIMAP5 GIMAP6 GLCE GLYR1 GMFG GMIP GNA11 GNG7 GNLY GOLGA5 GPR15 GPR162 GPR171 GPR18 GPR183 GPR27 GPR35 GPR65 GPSM3 GRAMD1B GRK5 GRK6 GRN GRP GSPT1 GTPBP6 GUCY1B1 GYPC GZMA GZMB GZMH GZMK GZMM H2BC17 HCFC1R1 HCK HCLS1 HEBP2 HEPH HERC5 HERPUD1 HHEX HLA-A HLA-B HLA-DMA HLA-DMB HLA-DOA HLA-DOB HLA-DPA1 HLA-DPB1 HLA-DQA1 HLA-DQB1 HLA-DRA HLA-DRB1 HLA-E HLA-G HNRNPH2 HOMER1 HSD11B1 HSPA1B HTR5A IARS2 ICAM2 ICAM3 ICOS IDO1 IFFO1 IFI30 IFI35 IFI44L IFITM2 IFNAR2 IFNG IGLL1 IGSF6 IKBKE IKZF1 IL10RA IL15 IL15RA IL16 IL18R1 IL18RAP IL21R IL27RA IL2RB IL2RG IL32 IL6R IL7 IL7R IL9R INPP5A INPP5D INSIG2 IPCEF1 IRAG2 IRF1 IRF4 IRF5 IRF6 IRF7 IRF8 ISCU ISG20 ITGA4 ITGAM ITGB2 ITGB7 ITK ITM2A ITM2C JADE2 JAK2 JCHAIN KAT2B KBTBD2 KCNAB2 KDELR3 KIF21B KIF2A KIR2DL4 KLRB1 KLRC1 KLRC3 KLRD1 KLRG1 KLRK1 KRTAP5-9 LAG3 LAIR1 LAIR2 LAMC1 LAMP3 LAP3 LAPTM5 LAT LAT2 LAX1 LCK LCP1 LCP2 LEF1 LEPR LEPROT LGALS2 LGALS9 LILRA2 LILRA4 LILRA6 LILRB1 LILRB2 LILRB4 LIMD2 LMO2 LOC728392 LOXL2 LPGAT1 LPXN LRCH4 LSP1 LST1 LTB LY75 LY9 LYL1 LYN MAFF MAGEB4 MAGED1 MAL MAN2B1 MAP1B MAP3K14 MAP4 MAP4K1 MAP4K3 MAP4K4 MAPK6 MAPK9 MAST3 MAT2B MATCAP2 MATK MBOAT2 MBP MED28 MEF2C MFNG MICAL2 MICB MNDA MOSPD1 MOXD1 MPP1 MRC1 MRM2 MRPS6 MS4A1 MS4A4A MS4A6A MSL3 MSMO1 MTERF4 MTUS1 MTX1 MUS81 MXRA7 MYD88 MYH10 MYO1D MYO1F MYO6 MYO7A NCF1 NCKAP1L NCR3 NDST2 NECAP2 NELL2 NF1 NFATC3 NFE2L3 NFKBIA NFKBIE NKG7 NLRP1 NMI NMUR1 NOL7 NOP53 NPAT NPL NR1H3 NR2C2 NR3C1 NTM NTNG1 NUAK1 NUBP1 NUDT9 NUP210 NUP214 OAZ1 OPHN1 OSBPL9 OTULINL P2RX5 P2RX7 P2RY10 P2RY14 P4HA2 PAOX PARN PARP12 PARP8 PASK PAX1 PAX5 PCYT1B PDCD11 PDHX PDLIM4 PDLIM5 PFKFB4 PGLYRP4 PGM3 PHKA1 PHLDA2 PI4K2A PIK3CD PILRA PIM1 PIM2 PIP4K2A PKP2 PLA1A PLA2G12A PLA2G2D PLAAT4 PLAC8 PLBD1 PLCG2 PLCL2 PLEK PLEKHF1 PLEKHJ1 PLEKHO1 PLOD2 PLSCR1 PNLIPRP1 PNOC PODXL2 POGLUT1 POU2AF1 POU2F1 PPIC PPP1CB PPP1R16B PPP3CC PPWD1 PRCP PREPL PRF1 PRKCB PRKCQ PRKD2 PSAP PSMB10 PSMB8 PSMB9 PSTPIP1 PTAFR PTGDS PTGER4 PTK2B PTPN1 PTPN12 PTPN22 PTPN6 PTPN7 PTPRC PTPRCAP PTPRF PVRIG PXDN PYCR1 PYGB PYHIN1 RAB11A RAB2A RAB31 RAB3IL1 RAB40A RAC1 RAC2 RALGPS1 RASA2 RASGRP2 RASSF2 RASSF4 RECK RELB RESF1 RFTN1 RFX5 RGL1 RGS10 RGS13 RHOF RHOG RIN3 RIPOR2 RNASE6 RPL23A RPL27A RPLP2 RPS28 RPS6KA3 RTL8C RTN2 RTN4 RTP4 RUBCN RUBCNL RUNX1 RUNX3 S1PR4 S1PR5 SAMHD1 SAMSN1 SCML2 SCP2 SDC2 SEC31A SEC63 SEL1L3 SELENOP SELL SELP SELPLG SEMA4D SERPINB9 SERPING1 SETX SH2D1A SH2D2A SH3BP4 SH3TC1 SHFL SIRPB2 SIT1 SKAP1 SLA SLAMF1 SLAMF7 SLAMF8 SLC1A3 SLC22A6 SLC29A3 SLC2A10 SLC2A9 SLC5A5 SLC7A7 SLCO2B1 SLCO3A1 SNRPC SNX15 SOAT2 SOD2 SORBS1 SOX4 SP110 SP140 SP140L SP4 SPI1 SPIB SPOCK2 SPP1 SPRR1A STAP1 STAT1 STAT4 STAT5A STK10 STK17A SUCO SUN1 SYK SYNE1 SYT11 TACC3 TAP1 TAP2 TAPBPL TASL TAX1BP3 TBX21 TBXA2R TCEAL9 TCF7 TCL1A TCN2 TESPA1 TFEC TGFB1I1 THBS1 THBS2 THEMIS2 THUMPD2 TIAM1 TIMP3 TIPE2 TJP1 TLR1 TLR2 TLR7 TM4SF5 TMEM106B TMEM140 TMEM156 TMEM176A TMEM176B TMEM243 TNF TNFAIP3 TNFAIP8 TNFRSF13B TNFRSF14 TNFRSF17 TNFRSF1B TNFRSF25 TNFRSF6B TNFRSF9 TNFSF14 TNN TNNC2 TOE1 TPM1 TPMT TRA TRAF1 TRAF3IP3 TRANK1 TRAT1 TREM1 TREML2 TREX1 TRIM21 TRIM22 TRIM25 TRPV2 TSPAN13 TSPAN32 TTC3 TUBA8 TXNIP TXNL4B TYROBP U2AF1L4 UBA7 UBASH3A UBD UBE2L6 UBXN1 UIMC1 USP9X VAMP5 VAV1 VCAM1 VCL VEGFA VGLL4 VLDLR VNN2 WARS1 WAS WASHC2A WDR48 WIPF1 WLS WWC1 WWC3 XCL1 XPNPEP2 ZAP70 ZBED2 ZDHHC18 ZFYVE26 ZMPSTE24 ZNF532 ZNF576 ZNF589 ZNF592 ZNF747

Column: 41420_2024_1934_MOESM4_ESM.xlsx-Supplementary_Table_3-Unnamed_29
Genes (5): CLIC5 CXCL13 HLA-F TNFRSF17 XCL2

Column: 41420_2024_1934_MOESM4_ESM.xlsx-Supplementary_Table_3-Unnamed_30
Genes (31): ABCG2 BLVRB CARD9 CD1A CD1B CD1C CD1E CH25H CLEC10A CSF1R CTNS DCSTAMP F13A1 FABP4 FZD2 GSTT1 GUCA1A HS3ST2 LMAN2L MMP12 MS4A6A NUDT9 PDXK PPARG PREP RAP1GAP SLC26A6 SLC7A8 SYT17 TACSTD2 VASH1

Column: 41420_2024_1934_MOESM4_ESM.xlsx-Supplementary_Table_3-Unnamed_31
Genes (10): CMPK2 IFI44 IFI44L IFI6 IFIT1 IFIT2 IFIT3 MX1 OAS2 RSAD2

Column: 41420_2024_1934_MOESM4_ESM.xlsx-Supplementary_Table_3-Unnamed_32
Genes (13): HERC6 IFI27 IFI44 IFI44L IFIT1 IFIT3 ISG15 MX1 OAS1 OAS2 OAS3 OASL RSAD2

Column: 41420_2024_1934_MOESM4_ESM.xlsx-Supplementary_Table_3-Unnamed_33
Genes (24): CXCL10 DDX60 HERC5 HERC6 IFI27 IFI44 IFI44L IFI6 IFIH1 IFIT1 IFIT2 IFIT3 ISG15 MX1 OAS1 OAS2 OAS3 OASL RIGI RSAD2 RTP4 SAMD9 STAT1 TAP1

Column: 41420_2024_1934_MOESM4_ESM.xlsx-Supplementary_Table_3-Unnamed_34
Genes (62): ADAR ATP6V0B BAG1 BAK1 BBC3 BST2 BTG1 C1S CASP8 CEBPD COL16A1 CSRP3 CYCS EIF2B1 ELK4 EPS15 FAS FOSL1 GBP1 HADH HADHB HIF3A HLA-A HLA-B HLA-E ICAM1 IFI35 IFIT3 IFITM1 IL15RA IL6 IRF1 ISG15 MAP3K10 NMI PARP1 PHLDA1 PLOD2 PMAIP1 PML PPP3CA PRAME PSMB10 PSMB8 PSME1 PYHIN1 RBBP4 RHOC SDCBP SF3A1 SKP1 SRP9 SRSF2 STAT1 TAP1 TAS2R5 TEAD4 TRIM21 VAT1 VEGFC XRCC6 ZFP36L2

Column: 41420_2024_1934_MOESM4_ESM.xlsx-Supplementary_Table_3-Unnamed_35
Genes (12): CD27 CD79A CXCL8 HLA-C IGL IL2RG JCHAIN LAX1 NTN3 PIM2 POU2AF1 TNFRSF17

Column: 41420_2024_1934_MOESM4_ESM.xlsx-Supplementary_Table_3-Unnamed_36
Genes (23): CCR5 CD247 CD3D CD3E CD3G CXCR3 ETV5 IFNG IL12A IL12B IL12RB1 IL12RB2 IL18 IL18R1 JAK2 JUN MAP2K6 MAPK14 MAPK8 STAT4 TRA TRB TYK2

Column: 41420_2024_1934_MOESM4_ESM.xlsx-Supplementary_Table_3-Unnamed_37
Genes (7): IL13 IL13RA1 IL13RA2 IL4R JAK1 JAK2 TYK2

Column: 41420_2024_1934_MOESM4_ESM.xlsx-Supplementary_Table_3-Unnamed_38
Genes (22): CSNK2A1 ELK1 FOS GRB2 HRAS IL2 IL2RA IL2RB IL2RG JAK1 JAK3 JUN LCK MAP2K1 MAPK3 MAPK8 RAF1 SHC1 SOS1 STAT5A STAT5B SYK
